Paper: PMC11042741
Gene lists read by software from the paper's tables and supplementary files (Rummagene). Names were converted to human gene symbols, whatever the organism studied; row order is not kept.

Column: sciadv.adm9281_sm.pdf-13-UGT1A9
Genes (29): ADH1A, ADH1C, ADH6, CYP1A2, CYP2B6, CYP2C18, CYP2C19, CYP2C8, CYP2C9, CYP3A4, CYP3A5, CYP3A7, GBP2, GSTA4, GSTK1, GSTM2, HLA-A, HLA-E, HLA-F, IFITM1, IRF6, ISG20, MGST1, OASL, UGT1A4, UGT1A6, UGT2B15, UGT2B17, UGT2B4

Column: sciadv.adm9281_sm.pdf-20-Primer
Genes (8): BMAL1, CXCL10, CXCL11, CYP2B6, IL6, ISG20, PER2, TNF
